Paper: PMC9503439
Source: Rummagene, which extracts columns of genes from supplementary tables. Genes are given as human symbols even where the study used another organism, and not in the table's order.

Column: pharmaceutics-14-01812.nxml--Formulation_Code
Caption: and the optimized transemulgel formulation based on the Design Expert® software is represented in **Table 5**  Observed responses for transemulgels obtained from DoESmix-RatioF1F2F3F4F5F6F7F8F9F10F11F12F13F14F15F16F17
Genes (10): ATP5PF, F10, F11, F12, F2, F3, F5, F7, F8, F9
